Source: Rummagene, which extracts columns of genes from supplementary tables. Genes are given as human symbols even where the study used another organism, and not in the table's order.

Genes (6): STARD13, CRTC1, MAD1L1, SSBP3, YPEL2, APC
Column: 13148_2023_1511_MOESM1_ESM.xlsx-Supp_Table_5-Unnamed_9
Caption: USA with the ddPCR Supermix for Probes (no dUTP) (Bio-Rad) and the inclusion of 0.**1**  Additional file 1. Table S1: Sequences of primers included in this study. Table S2: The characteristics of 38 CRCs from six reference CRC groups. Table S3: The characteristics of 44 tumour and 14 normal colonic mucosal samples from the 43 people included in the study. Table S4: Summary of somatic mutations occurrent in key CRC genes and CRC subgroups associated with frequent or less frequent somatic mutation in the described gene. Table S5: Differentially Methylated Regions between tumours of MLH1 epimutation carriers and sporadic MLH1 methylated CRCs. Table S6: MLH1 promoter methylation levels in non-tumour DNA samples measured by methylation-sensitive digital droplet PCR

Paper: PMC10239107
